Paper: PMC9279774
Gene lists read by software from the paper's tables and supplementary files (Rummagene). Names were converted to human gene symbols, whatever the organism studied; row order is not kept.

Column: atm-10-12-701.nxml--Biomarker
Caption: positively correlated. This is consistent with the results of the previous immune infiltration investigation (**Table 1**)  Correlation analysis between SOXF group and immune cells biomarkers in LUAD by using the GEPIA databaseP valueCD19CD79ACD8ACD8BCD4NOS2IRF5PTGS2CD163VSIG4MS4A4ACEACAM8ITGAMCCR7HLA-DPB1HLA-DQB1HLA-DRAHLA-DPA1CD1CNRP1ITGAX
Genes (21): CCR7, CD163, CD19, CD1C, CD4, CD79A, CD8A, CD8B, CEACAM8, HLA-DPA1, HLA-DPB1, HLA-DQB1, HLA-DRA, IRF5, ITGAM, ITGAX, MS4A4A, NOS2, NRP1, PTGS2, VSIG4
